Gene lists read by software from the paper's tables and supplementary files (Rummagene). Names were converted to human gene symbols, whatever the organism studied; row order is not kept.

Genes (23): KLRB1, CD3E, FOXP3, OAS1, CD8B, PDCD1, CD3G, CTLA4, CD8A, CD3D, PRF1, HLA-A, GZMA, MKI67, CD274, LAG3, HAVCR2, E2F3, GZMB, B2M, IRF1, CCNB1, CDK2
Column: 41467_2021_24293_MOESM4_ESM.xlsx-GBM_molecular_signature-Probe_Name
Caption: for Systems Biomedicine, which is supported by CURE/P30 DK041301. Additional probe information for the **2**  Dataset 2

Genes (7): BAG6, CLIC1, GPANK1, WHR1, MSH5, PRB3, C6orf47
Column: 41467_2021_24293_MOESM3_ESM.xlsx-GBM-Patient_ID
Caption: profiling and immune neighbor datasets for GBM and Melanoma are found in Supplementary Data **1**  Dataset 1

Genes (16): GZMB, CD4, CD8A, AKT1, STAT3, PTEN, BCL2, NCAM1, VSIR, CD14, CD44, CD274, CD68, CD19, CD276, B2M
Column: 41467_2021_24293_MOESM5_ESM.xlsx-Figure_2b-Protein; 41467_2021_24293_MOESM5_ESM.xlsx-Figure_2c-Protein; 41467_2021_24293_MOESM5_ESM.xlsx-Figure_2d-Protein

Genes (20): NCAM1, CD276, CD34, ICOS, CD8A, VTCN1, PTEN, IDO1, GZMB, VSIR, BCL2, CD163, CD274, CD68, STAT3, CD44, STING1, CD4, B2M, AKT1
Column: 41467_2021_24293_MOESM5_ESM.xlsx-Figure_2f-Protein; 41467_2021_24293_MOESM5_ESM.xlsx-Figure_2g-Protein; 41467_2021_24293_MOESM5_ESM.xlsx-Supplementary_Figure_1d-Protein

Genes (14): AKT1, CD68, CD274, PTEN, CD19, CD44, GZMB, VSIR, CD14, CD276, CD4, NCAM1, BCL2, STAT3
Column: 41467_2021_24293_MOESM5_ESM.xlsx-Figure_3a_bottom-Protein; 41467_2021_24293_MOESM5_ESM.xlsx-Figure_3b_bottom-Protein

Genes (13): CD4, CD274, NCAM1, CD68, GZMB, STAT3, CD276, CD44, VSIR, PTEN, BCL2, AKT1, B2M
Column: 41467_2021_24293_MOESM5_ESM.xlsx-Figure_3d-Protein

Genes (14): B2M, CD68, NCAM1, VSIR, CD44, STAT3, AKT1, CD274, GZMB, PTEN, CD8A, BCL2, CD4, CD276
Column: 41467_2021_24293_MOESM5_ESM.xlsx-Figure_5e-Protein

Genes (19): CD274, STAT3, PTEN, VTCN1, STING1, CD34, CD163, GZMB, CD276, CD68, IDO1, VSIR, B2M, BCL2, NCAM1, ICOS, CD4, CD44, AKT1
Column: 41467_2021_24293_MOESM5_ESM.xlsx-Supplementary_Figure_2d_PLSR-Protein; 41467_2021_24293_MOESM5_ESM.xlsx-Supplementary_Figure_2d_corre-Protein; 41467_2021_24293_MOESM5_ESM.xlsx-Supplementary_Figure_2e-Protein

Genes (15): CD14, CD276, CD44, STAT3, CD4, VSIR, BCL2, NCAM1, CD19, GZMB, PTEN, AKT1, CD274, CD8A, CD68
Column: 41467_2021_24293_MOESM5_ESM.xlsx-Supplementary_Figure_9d_bottom-Unnamed_0; 41467_2021_24293_MOESM5_ESM.xlsx-Supplementary_Figure_9e_bottom-Protein

Paper: PMC8241935
